Source: Rummagene, which extracts columns of genes from supplementary tables. Genes are given as human symbols even where the study used another organism, and not in the table's order.

Genes (15): B3GALT2 BLCAP GTF3C4 HRG MRPL57 NPM1 OXTR PPIF PSEN2 RARA SLC35F5 STOM UPK1B UROS ZSCAN5A
Column: v1.xml-Table_2_B-Gene_Symbol

Paper: PMC7936857
